Paper: PMC6236892
Gene lists read by software from the paper's tables and supplementary files (Rummagene). Names were converted to human gene symbols, whatever the organism studied; row order is not kept.

Column: 13071_2018_3179_MOESM1_ESM.xlsx-Sheet1-Gene_symbol
Caption: intergenic. Pearson’s correlation coefficient of gene expression among different time points was close to **1**  Table S1. Temporal changes in the number of the differentially expressed genes by cat chromosomes. (XLSX 12 kb)
Genes (22): ACE2, CFP, CYBB, DKC1, FHL1, FLNA, GDPD2, GLA, MAOB, OTC, POF1B, PRDX4, RBM3, RENBP, RNF128, S100G, SH3BGRL, SLC38A5, TIMP1, TSPAN6, VSIG1, XPNPEP2
